Source: Rummagene, which extracts columns of genes from supplementary tables. Genes are given as human symbols even where the study used another organism, and not in the table's order.

Genes (5): DMP1, RPL32, SOST, TNFRSF11B, TNFSF11
Column: pone.0075092.s005.doc-0-Gene
Caption: Roche Lightcycler Module (Roche, Penzberg, Germany) with primers specific for human and mouse (see **Tables S1**)  Mouse primers and using conditions. (DOC)  Click here for additional data file

Paper: PMC3777927
